Paper: PMC11298440
Source: Rummagene, which extracts columns of genes from supplementary tables. Genes are given as human symbols even where the study used another organism, and not in the table's order.

Column: fmed-11-1233913.nxml-Table_1-Target
Genes (8): CD274 CD4 CD8A CTLA4 ICOS IL2 TIGIT TNFRSF4
